Gene lists read by software from the paper's tables and supplementary files (Rummagene). Names were converted to human gene symbols, whatever the organism studied; row order is not kept.

Genes (1997): AASS, ABAT, ABCA8, ABCA9, ABCB1, ABCB10, ABCC9, ABCG1, ABI3BP, ABTB2, ACER3, ACO1, ACOT7, ACSL6, ACSM5, ACTN1, ACVR1, ACVR1B, ACVR1C, ACVR2A, ADA2, ADAM19, ADAMDEC1, ADAMTS1, ADAMTS2, ADAMTS6, ADAMTS9, ADAMTSL3, ADCY3, ADD2, ADGRA2, ADGRA3, ADGRE2, ADGRG2, ADGRL2, ADH1B, ADH1C, ADIPOQ, ADPRH, ADRB1, ADSL, AFAP1, AFAP1L2, AFF3, AFTPH, AGAP1, AGO1, AGO2, AGO3, AGPAT5, AGTPBP1, AHNAK2, AHSP, AIMP1, AK3, AK4, AK5, AKAP12, AKAP13, AKNA, AKR1E2, ALCAM, ALDH1A1, ALDH1A3, ALDH1L2, ALDH3A2, ALDH5A1, ALDH7A1, ALDH9A1, ALDOB, ALG2, ALOX5AP, ALPL, ALX4, AMMECR1, AMOTL2, AMPD3, AMZ1, ANGPT1, ANGPTL2, ANK1, ANK2, ANK3, ANKIB1, ANKRD27, ANKRD36C, ANKRD44, ANKRD50, ANKRD65, ANKS6, ANLN, ANO3, ANP32B, ANTXR1, AOX1, AP1S2, AP1S3, APAF1, APBB2, APEX1, APLNR, APOB, APOBR, APOD, APOL1, APOL2, APOL3, APOL4, APOL6, APPBP2, AQP7, AR, ARAP2, AREL1, ARHGAP11A, ARHGAP11B, ARHGAP15, ARHGAP18, ARHGAP19, ARHGAP20, ARHGAP21, ARHGAP25, ARHGAP28, ARHGAP30, ARHGAP42, ARHGAP6, ARHGDIB, ARHGEF10, ARHGEF11, ARHGEF17, ARHGEF25, ARHGEF28, ARHGEF7, ARHGEF9, ARID3A, ARID5B, ARL13B, ARL6, ARMCX1, ARMCX2, ARSJ, ARSK, ASAP3, ASIC1, ASPA, ASPM, ATAD1, ATAD5, ATF7, ATG16L2, ATL3, ATN1, ATOH8, ATP10D, ATP11C, ATP1A2, ATP1B1, ATP8A1, ATP9A, AXIN2, B2M, B3GNT9, B9D1, BACE1, BACE2, BAG1, BARD1, BBC3, BBS10, BBS2, BCAT1, BCL11A, BCL2L11, BCL7A, BCL9, BCL9L, BCOR, BDH2, BEAN1, BEND4, BHLHE41, BICC1, BICDL1, BID, BLK, BLM, BLZF1, BMF, BMI1, BMP4, BMP5, BMPER, BMPR1A, BMPR2, BMS1, BNC1, BNC2, BNIP1, BPIFB1, BRCA1, BRCA2, BRI3BP, BRIP1, BRPF3, BSPRY, BTBD10, BTBD8, BTN3A3, BUB1, BUB1B, C12orf75, C19orf18, C1R, C1RL, C1S, C1orf115, C1orf162, C1orf198, C21orf91, C2CD2, C3, C3orf49, C5orf15, C5orf24, C6, C6orf120, C7, CA1, CACHD1, CACNA2D1, CACNB4, CADPS2, CALD1, CALHM5, CALN1, CALU, CAMK2D, CAMSAP2, CARD11, CARF, CARMIL1, CASP10, CASP2, CATSPERE, CAV1, CAV2, CAVIN3, CBFA2T3, CBLL1, CBLN2, CCBE1, CCDC112, CCDC170, CCDC50, CCDC69, CCDC80, CCDC88B, CCDC88C, CCL28, CCM2, CCN2, CCNA2, CCNB1, CCNB2, CCNG2, CCR5, CCR7, CCSAP, CCT2, CCT6A, CD151, CD180, CD200, CD274, CD2AP, CD37, CD38, CD53, CD55, CD63, CD74, CD79A, CD81, CD84, CD8B, CDC20, CDC42SE2, CDC6, CDC7, CDCA2, CDCA3, CDCA7L, CDH1, CDH11, CDH5, CDK6, CDKL5, CDO1, CDON, CDYL, CEBPD, CELF2, CEMIP2, CENPE, CENPF, CENPK, CENPW, CEP128, CEP15, CERK, CERKL, CFAP20DC, CFAP263, CFD, CFH, CHAF1A, CHEK1, CHI3L2, CHL1, CHML, CHMP5, CHN2, CHRDL1, CHRNB4, CHST15, CHST3, CHSY1, CIAO2A, CIBAR1, CIITA, CILK1, CIMAP3, CKAP2, CKAP2L, CLCA2, CLCN5, CLDN12, CLEC4C, CLGN, CLIC3, CLIC4, CLIP3, CLMP, CLOCK, CLSPN, CLSTN1, CLSTN2, CLU, CMTM8, CNIH4, CNN3, CNOT6L, CNR2, CNTN1, CNTNAP2, COBL, COL14A1, COL15A1, COL21A1, COL22A1, COL27A1, COL28A1, COL3A1, COL4A1, COL5A1, COL6A1, COL6A3, COQ10B, CORO1C, CP, CPD, CPM, CPVL, CPXM2, CREM, CRH, CRIM1, CRISP3, CRISPLD1, CRISPLD2, CRMP1, CRYM, CSF1, CSF2RB, CSRNP3, CTC1, CTNNAL1, CTNND1, CTSC, CTSE, CTSK, CTSL, CTSO, CTTNBP2NL, CUBN, CUX2, CWF19L1, CXCL10, CXCL12, CXCL16, CXCR3, CXCR4, CXXC5, CYB561, CYB5A, CYBB, CYBRD1, CYFIP2, CYP1B1, CYP27A1, CYP27C1, CYP4A11, CYP4V2, CYP4X1, CYP7B1, CYRIB, CYSLTR1, CYTIP, DAAM2, DACH1, DAPP1, DBF4, DBNL, DCAF1, DCAF7, DCK, DCN, DCPH1, DCUN1D3, DCUN1D4, DDAH1, DDB2, DDIAS, DDR2, DDX60, DEGS1, DELE1, DENND2B, DENND2C, DEPDC1, DEPP1, DERL2, DERL3, DGKA, DHFR2, DHRS3, DIAPH1, DIAPH3, DIPK1A, DIXDC1, DLC1, DLG3, DLGAP4, DLGAP5, DMAC1, DMD, DMRTA1, DNAH11, DNAJB4, DNAJB5, DNAJC15, DNAJC27, DOCK1, DOCK10, DOCK11, DOCK2, DOCK7, DOCK8, DOK3, DOK6, DPY19L1, DPY19L3, DPY19L4, DSG2, DSP, DST, DTL, DTWD1, DTX3L, DUSP22, DVL3, DYNC2LI1, E2F8, EBF1, EBF3, ECM2, EDAR, EDEM1, EDNRB, EEF1B2, EFEMP1, EFHD2, EFNB1, EGFLAM, EGFR, EGLN3, EGR1, EHD2, EIF2AK2, EIF3E, EIF3L, EIF3M, EIF4B, EIF4G3, ELF4, ELMO1, ELOVL6, EMB, EMC7, EMCN, EMP2, ENAH, ENAM, ENDOD1, ENG, ENPEP, ENPP2, ENPP3, ENPP5, ENTPD1, EPAS1, EPB41, EPB41L1, EPB41L4B, EPB41L5, EPB42, EPDR1, EPHB1, EPHB6, EPHX1, EPS8, EPSTI1, ERAP1, ERCC2, ESCO2, ESM1, ESR1, ESR2, ETFBKMT, ETV3, ETV6, EVI2A, EVI2B, EXO1, EXOC6, EXT2, EYA1, EYA4, EZR, F2RL2, FAAH2, FADS2, FAHD2B, FAM110B, FAM110C, FAM111B, FAM114A1, FAM117B, FAM124B, FAM13C, FAM167A, FAM169A, FAM171B, FAM174A, FAM229A, FAM229B, FAM241A, FAM3C, FAM78B, FAM89A, FAM8A1, FANCD2, FARP1, FAS, FAT3, FAT4, FAU, FBLIM1, FBLN1, FBLN5, FBN1, FBXL7, FBXO34, FBXO36, FBXO45, FBXO5, FBXO7, FBXO8, FCER1A, FCER1G, FCHSD2, FCRL5, FCRLA, FECH, FERMT3, FGD2, FGD6, FGF7, FGF9, FGFR2, FHAD1, FHIP2A, FHL1, FIGN, FILIP1, FKBP14, FKBP7, FKBP9, FKTN, FLG, FLRT2, FLT3, FLVCR1, FMN1, FMNL2, FMO2, FMO3, FMO4, FMOD, FN1, FN3K, FNBP1, FNDC1, FNDC3B, FNDC9, FOS, FOXC1, FOXP4, FPGS, FREM1, FRK, FRMD4A, FRMD6, FRS2, FRY, FRZB, FST, FSTL1, FUT8, FXYD5, FYB1, FYN, FYTTD1, FZD1, FZD5, FZD7, FZD8, GAB2, GAB3, GABPA, GAD1, GADD45A, GALNT1, GALNT11, GALNT3, GALNT6, GAPT, GAR1, GAREM1, GAS6, GAS7, GASK1A, GATA1, GBP3, GBP4, GCLC, GCNT7, GDF7, GDF9, GFI1B, GFRA1, GGA2, GGCX, GGPS1, GGT5, GHR, GIMAP4, GINM1, GJA1, GLDN, GLI2, GLI3, GLIS3, GNA13, GNA15, GNAI1, GNAL, GNAO1, GNG12, GNG2, GNG7, GORAB, GP1BA, GP5, GPATCH11, GPC3, GPC4, GPC6, GPD1L, GPHRA, GPM6B, GPR107, GPR132, GPR160, GPR171, GPR174, GPR176, GPR18, GPR183, GPR65, GPR83, GPR88, GPRC5B, GPX8, GSN, GSTA4, GTF3A, GUCY2C, GULP1, GXYLT1, GYG2, GYPA, GYPE, GZMB, H1-2, H1-3, H2AC15, H2AC16, H2AC8, H2BC14, H3-3A, H3C11, H4C9, HABP4, HACD3, HACD4, HAUS3, HBB, HBD, HCLS1, HCRTR2, HDAC9, HDGFL3, HDHD3, HECTD2, HES1, HFE, HIBADH, HK2, HLF, HMGA1, HMGB2, HMGB3, HMGCLL1, HMGN1, HMMR, HNMT, HNRNPA1, HOXA13, HOXA7, HOXB3, HOXB6, HOXC6, HP, HS3ST1, HS3ST3B1, HSDL1, HTRA1, HVCN1, ICOSLG, ID4, IDS, IFI16, IFI44L, IFI6, IFIH1, IFIT1, IFIT5, IFITM1, IFITM2, IFITM3, IFNAR1, IFNLR1, IFT70A, IGDCC4, IGF2, IGFBP3, IGFBP4, IGFBP7, IGSF10, IGSF11, IGSF3, IGSF6, IKBIP, IKBKB, IKZF1, IL10RA, IL12RB1, IL13RA1, IL17RD, IL1R1, IL2RG, IL32, IL34, IL6ST, IL7, IL7R, INAFM2, INHBB, INPP4A, INPP5D, INSIG1, INSIG2, IP6K2, IPCEF1, IQCN, IQGAP2, IQGAP3, IRAG2, IRF2, IRF4, IRF7, IRF8, IRS1, ISG20, ITGA1, ITGA4, ITGAL, ITGAM, ITGAV, ITGB1, ITGB5, ITGBL1, ITIH5, ITM2B, ITPR2, JAKMIP2, JAM2, JAM3, JAML, JARID2, JCHAIN, JHY, JOSD1, JUN, KANSL2, KBTBD6, KBTBD7, KCNA2, KCNA5, KCNB1, KCNC3, KCNE4, KCNH2, KCNK10, KCTD15, KCTD4, KDELR2, KDM3A, KEL, KIAA0040, KIAA0825, KIAA1614, KIAA1671, KIAA1958, KIF11, KIF20A, KIF20B, KIF22, KIF23, KIF3A, KIF3C, KIF4A, KIRREL1, KITLG, KL, KLF13, KLHDC2, KLHL13, KLHL3, KLHL6, KLK1, KNL1, KNTC1, KRT5, LACC1, LAIR1, LAMA4, LAMB1, LAMB2, LAMC1, LAPTM4A, LAPTM5, LARGE1, LARP1B, LASP1NB, LAT2, LAYN, LBP, LCN2, LCP1, LDLRAD4, LDOC1, LEPR, LEPROT, LHFPL6, LIFR, LILRA4, LILRB2, LILRB4, LIMA1, LIMCH1, LINGO1, LMBRD1, LMNB1, LMO4, LONRF2, LOX, LPAR5, LPAR6, LPL, LPP, LRBA, LRIG3, LRP10, LRP11, LRP12, LRP6, LRP8, LRRC25, LRRC32, LRRC36, LRRC4C, LRRC8B, LRRC8D, LRRFIP1, LRRN3, LSP1, LTBP2, LTF, LVRN, LYN, LYPD3, LZIC, LZTS3, MACC1, MACROH2A1, MAD2L1, MAF, MAGEH1, MAGI2, MAGT1, MALT1, MAML2, MAML3, MAN1C1, MANEA, MANSC1, MAOB, MAP3K2, MAP3K21, MAP4K3, MAP4K4, MAP6D1, MAP7D3, MAP9, MAPK3, MAPK4, MAPKAPK3, MAPRE2, MARCKS, MARK1, MAST4, MATN3, MBNL3, MBP, MBTPS2, MCC, MCFD2, MCM10, MCM4, MCM6, MCM8, MCOLN2, MCTP1, MDFI, MDH2, MDK, MDN1, MEF2C, MEF2D, MEIS2, MELK, MERTK, MEST, MGAM, MICAL2, MICU3, MID2, MIGA1, MINPP1, MIPOL1, MKI67, MMD, MME, MMP2, MMRN2, MMS19, MMUT, MN1, MNDA, MOB1B, MOB3B, MOCS2, MORN4, MPDZ, MPEG1, MPHOSPH9, MPP1, MPV17L, MPZL1, MRNIP, MRPS14, MS4A2, MSC, MSRB3, MSX2, MTCH2, MTG2, MTHFD1L, MTMR1, MTMR10, MTMR6, MTTP, MXD1, MXRA5, MXRA7, MXRA8, MYB, MYH14, MYLIP, MYLK, MYO10, MYO16, MYO1E, MYO6, MYOM1, MYORG, N4BP2, NAA10, NAALADL2, NACA, NADK, NAV1, NAV2, NBL1, NCAM2, NCAPD3, NCAPG, NCF2, NCKAP1, NCKAP1L, NCKAP5, NCMAP, NCSTN, NDC80, NDFIP2, NDN, NDUFAF5, NECAB1, NECTIN1, NECTIN3, NEDD9, NEGR1, NEIL3, NEK1, NEK2, NEK6, NEO1, NET1, NFAT5, NFE2, NFIB, NFIC, NFKBID, NFKBIZ, NGLY1, NHLRC2, NIBAN1, NIBAN3, NID1, NID2, NIPA1, NIPAL2, NKAIN2, NKX3-1, NLGN1, NLGN4X, NME5, NMT2, NMUR1, NOP14, NOS1AP, NOTCH3, NOVA1, NPIPA1, NPM1, NPNT, NPR3, NPTN, NR2C2, NR2F2, NR4A3, NRBP2, NRIP1, NRP1, NRP2, NRSN2, NRXN3, NSD2, NT5E, NTN4, NTRK2, NUDT19, NUDT9, NUF2, NUP133, NUP210, NUP93, NUSAP1, NXPH2, OAS2, OASL, OCIAD2, ODC1, ODF2L, OGN, OGT, OLFM1, OLFML1, OLFML2B, OLFML3, OPTN, ORC6, OSBPL10, OSBPL1A, OSBPL3, OSMR, OSR1, OSR2, OTOGL, OTULIN, OTULINL, OXSR1, P2RX1, P2RY10, P2RY14, P2RY6, P3H2, PABIR1, PABIR3, PABPC1, PABPC4L, PABPC5, PACSIN1, PAG1, PAICS, PAK3, PALD1, PALLD, PALMD, PAM, PANX1, PAPPA, PAPSS1, PAPSS2, PARD3, PARD3B, PARM1, PARP14, PARPBP, PARVA, PAWR, PAXX, PBK, PBX1, PCDH18, PCDH9, PCDHB10, PCDHB11, PCDHB13, PCDHB14, PCDHB16, PCDHB5, PCDHB6, PCDHB7, PCDHGB7, PCED1B, PCGF2, PCLO, PCNA, PCOLCE, PCSK5, PCSK6, PCYOX1, PDCL, PDE10A, PDE1A, PDE1C, PDE3B, PDE4B, PDE4D, PDE7A, PDGFRA, PDGFRL, PDLIM5, PDP2, PDPK1, PDZD2, PDZRN4, PEAK1, PEF1, PER3, PFKFB2, PFKFB3, PFN2, PFN4, PGAP1, PGAP6, PGCKA1, PGM1, PGM5, PGRMC1, PGRMC2, PHACTR1, PHAF1, PHEX, PHLDA1, PI4KA, PID1, PIGU, PIH1D2, PIK3AP1, PIK3CG, PIK3R5, PIM2, PIP4K2A, PIP4K2B, PIP4P2, PIP5K1B, PIPOX, PKD1L1, PKD2, PKNOX2, PKP4, PLA1A, PLA2G4A, PLA2R1, PLAC8, PLCE1, PLCG2, PLCL1, PLCL2, PLCXD2, PLD1, PLEK, PLEKHB2, PLEKHG2, PLEKHH2, PLEKHS1, PLIN1, PLK1, PLOD2, PLP2, PLPP3, PLS3, PLSCR1, PLSCR4, PLXNA2, PLXNA3, PLXNA4, PLXNC1, PLXND1, PM20D2, PMAIP1, PMP22, PNMA1, PODNL1, POGLUT2, POGLUT3, POLB, POLI, POLQ, POPDC1, POPDC2, PORCN, POU2AF1, POU2F2, PPARG, PPFIA2, PPIA, PPIC, PPM1H, PPM1K, PPP1R13B, PPP1R16B, PPP1R9A, PPP2R3A, PRC1, PRELP, PREX2, PRKCA, PRKCB, PRKD1, PRKX, PRMT2IP, PRMT9, PROCR, PROS1, PRPF38B, PRR11, PRRG1, PRSS35, PRTG, PSD3, PSME3, PTAR1, PTEN, PTGDS, PTGER4, PTGFR, PTGFRN, PTGIS, PTGR1, PTK2, PTP4A1, PTPDC1, PTPN13, PTPN14, PTPN21, PTPN22, PTPN3, PTPN6, PTPN7, PTPRC, PTPRCAP, PTPRE, PTPRG, PTPRK, PTPRM, PTPRQ, PTTG1, PTTG1IP, PTX3, PXDN, PYGO1, RAB11FIP1, RAB11FIP2, RAB12, RAB31, RAB37, RAB9A, RABGAP1, RAC2, RAD51AP1, RAI14, RANBP17, RAP1GDS1, RAP2A, RAP2B, RAPGEF4, RAPGEF6, RASGRF2, RASL11A, RASSF2, RASSF3, RASSF5, RBBP8, RBFOX2, RBL1, RBM12B, RBM38, RBM43, RBM47, RBMS1, RBMS2, RBMS3, RBP1, RBSN, RCAN1, RCAN3, RCN1, RCOR1, RCSD1, RDX, RECK, REEP3, REL, RELL1, RETREG1, RFTN2, RGL1, RGL4, RGMB, RGS1, RGS13, RGS16, RGS19, RGS2, RHAG, RHEX, RHOB, RHOBTB3, RHOC, RIC3, RIC8B, RIGI, RIMKLB, RMDN2, RNASE6, RND3, RNF125, RNF149, RNF150, RNF168, RNF180, RNF217, RNF32, RNF41, ROCK2, ROR1, ROR2, RORA, RPAP2, RPL10A, RPL11, RPL12, RPL14, RPL18, RPL18A, RPL19, RPL22, RPL23, RPL23A, RPL26, RPL28, RPL3, RPL30, RPL31, RPL32, RPL35A, RPL36AL, RPL37, RPL37A, RPL38, RPL4, RPL5, RPL6, RPL7, RPL7A, RPL8, RPL9, RPLP1, RPS11, RPS12, RPS13, RPS16, RPS19, RPS2, RPS24, RPS25, RPS27, RPS27A, RPS29, RPS3A, RPS4X, RPS5, RPS6, RPS7, RPS8, RPSA, RRAGA, RRAGD, RRAS, RRAS2, RRM2, RRP8, RSL24D1, RSPO1, RSPO3, RTL8A, RTN4RL1, RUBCN, RUBCNL, RUNX1, RUNX1T1, RUNX3, S100A16, S100A4, S100B, S100P, S1PR1, S1PR3, SACK1D, SACK1H, SAMD3, SAMD5, SAMD9L, SAMHD1, SASH1, SASH3, SAV1, SBF2, SCAMP5, SCARA3, SCARB2, SCD, SCD5, SCIMP, SCML2, SCN3A, SCN9A, SCUBE1, SCUBE3, SDC3, SDF4, SDK2, SEC11C, SEC13, SEC14L3, SEC23B, SEC61B, SEL1L3, SELENON, SELENOP, SELL, SELPLG, SEMA3G, SEMA4D, SEMA6D, SEMA7A, SERINC1, SERP1, SERPINB9, SERPING1, SERTAD4, SESN3, SESTD1, SETD6, SFMBT2, SFRP1, SFRP5, SFXN1, SGCB, SGO1, SGPL1, SH2B3, SH3BGRL3, SH3BP2, SH3BP4, SH3D19, SH3KBP1, SH3PXD2A, SH3PXD2B, SH3TC1, SH3YL1, SHANK1, SHC1, SHC2, SHCBP1, SHISA4, SHROOM2, SHROOM3, SHTN1, SIAE, SIAH2, SIDT1, SIDT2, SIGLEC10, SIGLEC6, SIK1, SINHCAF, SIRPB1, SIRPB2, SIRT2, SIX1, SIX2, SIX4, SKA1, SKA3, SKAP2, SKIL, SLA2, SLAMF7, SLC12A3, SLC12A6, SLC15A4, SLC16A2, SLC16A4, SLC1A1, SLC1A3, SLC1A4, SLC20A1, SLC22A3, SLC23A1, SLC25A12, SLC25A44, SLC2A1, SLC2A10, SLC2A11, SLC30A1, SLC30A4, SLC31A1, SLC32A1, SLC34A2, SLC35A5, SLC37A3, SLC38A1, SLC38A3, SLC39A10, SLC39A6, SLC39A8, SLC44A2, SLC46A1, SLC4A10, SLC4A4, SLC66A1, SLC66A3, SLC6A1, SLC6A6, SLC7A1, SLC7A11, SLC7A2, SLC7A5, SLC7A6, SLC7A6OS, SLC8B1, SLC9A7, SLCO1C1, SLFN12, SLFN12L, SLFN5, SLITRK4, SLITRK5, SMAP2, SMARCA1, SMC2, SMC4, SMOC1, SMPD3, SNAI2, SNCA, SNED1, SNRPA1, SNTB1, SNTB2, SNX1, SNX20, SNX22, SNX7, SOCS3, SOCS6, SORBS3, SOWAHC, SPACA9, SPAG16, SPARCL1, SPAST, SPATA18, SPATS2L, SPC25, SPIB, SPN, SPOCK2, SPON1, SPPL2A, SPRED1, SPRING1, SPRY1, SPTA1, SPTB, SPTBN1, SPTLC2, SPTLC3, SRPX, SSPN, SSX2IP, ST3GAL5, ST6GAL2, ST8SIA4, STAP1, STARD13, STAT4, STEAP1, STEAP2, STEAP3, STIL, STK26, STK3, STK38L, STK4, STMN1, STOM, STON1, STOX2, STRADB, STRAP, STRBP, STS, STUM, STXBP4, SULF1, SULF2, SVEP1, SVIL, SVIP, SYDE1, SYK, SYN2, SYNE2, SYNM, SYNPO, SYNPO2, SYT6, SYTL4, TAF5, TAFA2, TAGAP, TAGLN, TAGLN2, TAL1, TAMALIN, TANK, TAOK3, TAPT1, TBC1D1, TBC1D12, TBC1D19, TBC1D2, TBC1D2B, TBC1D8, TBC1D8B, TBCK, TCAF1, TCAIM, TCEA3, TCEAL4, TCF4, TCF7L1, TCF7L2, TCOF1, TDO2, TEAD1, TENM2, TENT4A, TESPA1, TET3, TEX2, TF, TFCP2L1, TFPI, TFRC, TGFB1, TGFBR2, TGFBR3, THAP2, THBD, THBS2, THEMIS2, THY1, TIMM21, TIMP2, TIMP3, TIMP4, TJP1, TKTL1, TLCD4, TLL1, TLN2, TLR1, TLR10, TLR3, TLR6, TLR7, TM9SF4, TMCC1, TMEM106B, TMEM108, TMEM119, TMEM128, TMEM130, TMEM131L, TMEM132C, TMEM150C, TMEM154, TMEM170B, TMEM176A, TMEM176B, TMEM237, TMEM245, TMEM26, TMEM37, TMEM45A, TMEM47, TMEM50A, TMEM59, TMEM64, TMEM9, TMEM98, TMPO, TMT1A, TMTC2, TMTC3, TNC, TNFAIP1, TNFAIP6, TNFRSF11B, TNFRSF19, TNFRSF1A, TNFRSF1B, TNFRSF21, TNFSF10, TNFSF14, TNIK, TNS2, TNS3, TNS4, TOM1L1, TOP2A, TOP3B, TOPBP1, TP53, TPBG, TPD52, TPH1, TPM1, TPM3, TPX2, TRABD2B, TRAK2, TRAM1, TRAPPC9, TREML2, TRHDE, TRIB1, TRIM14, TRIM2, TRIM36, TRIM38, TRIM47, TRIM5, TRIM59, TRMT44, TROAP, TRPC1, TRPM3, TSC22D1, TSC22D2, TSKU, TSPAN13, TSPAN15, TSPAN3, TSPAN4, TSPAN6, TSSC4, TSTD1, TTC13, TTC23L, TTC28, TTC39B, TTLL1, TUBA4A, TUSC3, TWSG1, TXNDC15, TYROBP, U2AF1L4, UBA52, UBASH3B, UBE2E2, UBE2F, UBE2J1, UBL3, UBTD2, UBXN2A, UCP2, UHRF2, UNC5C, UQCRH, USP14, USP15, USP24, USP35, USP36, USP54, UTP18, VANGL2, VASH2, VASN, VAT1L, VAV3, VCAM1, VCAN, VCL, VDAC3, VEGFC, VGLL3, VIM, VMA22, VPS51, VRK1, VRK2, VSIG10, VSTM4, WAS, WASF3, WASL, WDFY3, WDFY4, WDHD1, WDR35, WDR76, WLS, WWC2, WWTR1, XAF1, XK, XPO6, XRCC2, YAP1, YBX1, YEATS4, YES1, YIPF3, YIPF4, YIPF6, YPEL5, ZBED5, ZBTB18, ZBTB20, ZBTB37, ZBTB38, ZBTB39, ZBTB41, ZC2HC1A, ZC3H12D, ZC3H4, ZCCHC14, ZCCHC24, ZFAT, ZFHX3, ZFHX4, ZFP3, ZFP36, ZFP36L1, ZMYND15, ZNF117, ZNF124, ZNF214, ZNF239, ZNF25, ZNF260, ZNF280D, ZNF322, ZNF331, ZNF365, ZNF367, ZNF391, ZNF396, ZNF415, ZNF417, ZNF423, ZNF426, ZNF436, ZNF442, ZNF462, ZNF483, ZNF492, ZNF501, ZNF503, ZNF507, ZNF510, ZNF532, ZNF558, ZNF568, ZNF626, ZNF662, ZNF665, ZNF676, ZNF680, ZNF695, ZNF728, ZNF93, ZNRF2, ZNRF3, ZPR1, ZWILCH
Column: BLOODA_ADV-2022-008268-mmc2.xlsx-DEG_human_heatmap-Symbol
Caption: Supplemental Data 2

Paper: PMC10628805 (part 2 of 2)
